Paper: PMC10615143 (part 2 of 6)
Gene lists read by software from the paper's tables and supplementary files (Rummagene). Names were converted to human gene symbols, whatever the organism studied; row order is not kept.

Column: iovs-64-13-40_s002.xlsx-Endothelial-gene
Caption: (Fig. 3F). CSIDE then provides differential expression results split for each individual cell type (**Supplementary File S1**)  Supplement 2
Genes (1325): A2M, AAMP, ABCD3, ABCF2, ABHD17A, ABI1, ABLIM1, ACAT1, ACKR1, ACOT13, ACSL4, ACTN1, ACTN4, ACTR2, ACTR3, ADAM15, ADAMTS1, ADAR, ADIPOR2, ADNP, ADRM1, AFDN, AFF4, AGAP3, AGPAT1, AHCYL1, AHNAK, AIG1, AK3, AK6, AKAP12, AKIRIN1, AKIRIN2, AKT1, AKT3, AKTIP, ALPL, AMFR, ANAPC16, ANAPC5, ANKH, ANKRD10, ANKRD11, ANKRD17, ANKRD40, ANP32B, ANXA11, ANXA2, ANXA5, ANXA7, AP1B1, AP3S1, APH1A, API5, APP, ARCN1, ARF1, ARF3, ARF4, ARF5, ARF6, ARFRP1, ARGLU1, ARHGAP23, ARHGDIA, ARHGEF12, ARHGEF7, ARID1A, ARID1B, ARID5A, ARIH1, ARL2BP, ARL6IP4, ARLN, ARMCX3, ARPC1A, ARPC5L, ARPP19, ARRDC2, ASH1L, ATF4, ATG12, ATG3, ATG4B, ATN1, ATOX1, ATP13A3, ATP1A1, ATP6AP2, ATP6V0E1, ATRAID, ATRX, AUP1, AZIN1, B2M, B4GALT1, B4GALT5, BABAM1, BACC1, BAG6, BANF1, BAZ2A, BCAP29, BCAP31, BCAR1, BCL2L1, BCL3, BCL7B, BCL7C, BCLAF1, BECN1, BEX5, BHLHE40, BLCAP, BLTP1, BMI1, BMPR2, BNIP2, BOD1, BORCS7, BRD4, BRK1, BST2, BTBD6, BTF3, BTF3L4, BTG1, BTG2, BUD23, BUD31, BZW1, C11orf58, C14orf119, C22orf39, C6orf62, C9orf78, CA4, CALCOCO1, CALCOCO2, CALU, CAMLG, CAMSAP2, CANX, CAP1, CAPN2, CAPNS1, CAPRIN1, CAPZA2, CAPZB, CASC3, CAST, CAV2, CAVIN1, CCDC12, CCDC124, CCDC47, CCDC50, CCDC71L, CCDC85B, CCND1, CCND3, CCNL1, CCNL2, CCPG1, CCT2, CCT4, CCT5, CCT6A, CCT7, CCT8, CCZ1, CD151, CD2BP2, CD320, CD46, CD55, CD59, CD63, CD81, CD99, CDC123, CDC16, CDC37, CDC42, CDC50A, CDKN1A, CDV3, CELF1, CERK, CFH, CFL1, CFLAR, CGGBP1, CHD2, CHD3, CHD4, CHMP1A, CHMP2A, CHMP3, CHMP4B, CHMP5, CHP1, CHTOP, CHURC1, CIAO1, CKAP4, CLDN5, CLDND1, CLPP, CLTA, CMC2, CMPK1, CNBP, CNDP2, CNIH1, CNN3, CNOT1, CNOT8, CNPY2, CNRIP1, COL8A1, COMMD7, COPA, COPB1, COPB2, COPG1, COPS2, COPS5, COQ10B, COX7A1, CPNE1, CRIM1, CRIP2, CRK, CRTAP, CSDE1, CSE1L, CSF1, CSF3, CSNK1A1, CSNK1D, CSNK1E, CSNK1G2, CSNK2A1, CSNK2B, CTBP1, CTDSP1, CTDSP2, CTNNAL1, CTNNB1, CTNND1, CTSA, CTTN, CUL3, CUX1, CXCL12, CYB5B, CYB5R3, CYTH1, DAD1, DAP, DAZAP1, DAZAP2, DBNL, DCTN6, DDX17, DDX39B, DDX3X, DDX42, DDX5, DDX6, DEGS1, DENND5A, DEXI, DGCR2, DHX15, DHX9, DLGAP4, DNAJA2, DNAJB14, DNAJB6, DNAJB9, DNAJC10, DNAJC15, DNAJC4, DNAJC7, DNAJC8, DNM2, DOCK9, DPM3, DPY30, DRAP1, DTD1, DUSP1, DUSP23, DUSP6, DUT, DYNC1I2, DYNC1LI2, DYNLT1, DYRK1A, ECE1, ECH1, EDF1, EEF1B2, EEF1D, EEF2, EFCAB14, EGFL7, EI24, EIF1, EIF1AX, EIF2A, EIF2S2, EIF2S3, EIF3A, EIF3D, EIF3E, EIF3F, EIF3G, EIF3H, EIF3I, EIF3K, EIF3M, EIF4A2, EIF4B, EIF4G1, EIF4G2, EIF4G3, EIF4H, EIF5, EIF6, ELAVL1, ELN, ELOC, EMC2, EMC3, EMC4, EMC7, EMP1, ENG, ENSA, ENY2, EPAS1, EPHX1, EPN1, EPRS1, EPS15, ERCC1, ERGIC3, ERVK3-1, ESAM, ESYT2, ETFA, ETNK1, ETS2, EWSR1, EXOSC6, FAAP20, FAM107A, FAM120A, FAM177A1, FAM32A, FAM3C, FAM91A1, FASTK, FAU, FBH1, FBL, FBLN5, FBXL3, FBXO11, FBXO3, FDX1, FEZ2, FKBP1A, FKBP5, FKBP9, FLII, FLOT1, FLOT2, FLT1, FLYWCH2, FN1, FNDC3A, FNTA, FOXC1, FOXN3, FRY, FTO, FUBP1, FUNDC2, FURIN, FUS, FXR1, FYTTD1, G3BP1, G3BP2, GADD45B, GAK, GANAB, GAS6, GBA2, GBE1, GDI2, GGNBP2, GIT1, GJA1, GLG1, GLRX3, GLS, GLYR1, GNA11, GNAI2, GNG10, GNG11, GNG5, GNL1, GNPTG, GNS, GOLGA2, GOLGA7, GOLGB1, GOLM1, GOLPH3, GORASP2, GPR108, GRAMD1A, GRB10, GRK2, GRN, GSK3A, GSPT1, GSTK1, GSTO1, GTF2F1, GYG1, GYPC, H3-3A, H3-3B, HADHA, HADHB, HARS1, HAX1, HDAC2, HDGF, HDGFL3, HDLBP, HEBP2, HECTD1, HEG1, HERPUD1, HEXB, HIKESHI, HIPK2, HIPK3, HLA-A, HLA-B, HLA-C, HLA-DRB1, HLA-E, HM13, HMGA1, HMGB1, HNRNPA0, HNRNPA1, HNRNPA2B1, HNRNPA3, HNRNPAB, HNRNPC, HNRNPD, HNRNPDL, HNRNPF, HNRNPH2, HNRNPH3, HNRNPK, HNRNPM, HNRNPR, HNRNPU, HNRNPUL1, HNRNPUL2, HP1BP3, HPCAL1, HSD17B12, HSD17B4, HSP90B1, HSPG2, HUWE1, HYAL2, ICAM1, ID1, IER2, IER3, IER3IP1, IFI16, IFI27, IFITM1, IFITM2, IFITM3, IFNGR1, IGFBP3, IGFBP4, IK, IL13RA1, IL6, IL6ST, ILF2, ILF3, IMP4, INSR, INTS11, IPO5, IPO7, IPO9, IRF2BP2, IRF2BPL, IRF3, ISCU, IST1, ITFG1, ITGA5, ITGB1, ITM2A, ITM2B, ITPKC, JAGN1, JCAD, JTB, JUNB, KARS1, KCTD10, KCTD12, KDELR1, KDELR2, KDM3B, KDR, KDSR, KEAP1, KHDRBS1, KIAA0319L, KIAA1191, KLF2, KLF9, KMT2A, KMT2E, KPNA1, KPNA4, KPNB1, KRTCAP2, KTN1, KXD1, LAMB2, LAMP1, LAMTOR1, LARP1, LARS1, LASP1, LEPROT, LGALS3, LIFR, LIMCH1, LIMS2, LMAN1, LMAN2, LMBRD1, LMO2, LNPEP, LRP10, LRRC32, LRRC75A, LRRC8A, LSM14A, LSM2, LSM3, LSM5, LSM7, LTAP1, LTBP3, LUC7L, LUC7L2, LY6E, LYPLA2, M6PR, MACF1, MAGOH, MAN2C1, MAP2K3, MAP3K11, MAP3K6, MAP7D1, MAPK1, MAPK1IP1L, MAPK3, MAPKAPK2, MARCHF2, MARCHF6, MARCKS, MARCKSL1, MARK3, MAT2B, MAX, MBD2, MBNL1, MCF2L, MCL1, MCTS1, MED15, MED29, MED4, MEF2A, MGAT1, MGLL, MIDN, MKLN1, MKNK2, MLLT1, MMADHC, MMP24OS, MOB1A, MOB2, MORF4L1, MORF4L2, MRFAP1, MRPL17, MRPL22, MRPL24, MRPL28, MRPL32, MRPL33, MRPL51, MRPL52, MRPS11, MRPS15, MRPS18B, MRPS18C, MSL1, MSN, MTCH1, MTDH, MTPN, MTUS1, MVP, MXD4, MYCBP2, MYH9, MYL12A, MYL12B, N4BP2L2, NAA10, NAA20, NAB1, NACA, NAP1L1, NBDY, NBR1, NCKAP1, NCOA4, NCOA7, NCOR1, NCSTN, NDRG1, NDUFA11, NDUFA12, NDUFC2, NECTIN2, NELFE, NFE2L2, NFIA, NFIB, NFIC, NFKBIA, NHERF2, NKTR, NME2, NME3, NNMT, NOL7, NOLC1, NONO, NOP53, NOSIP, NPDC1, NPM1, NR1H2, NRBP1, NRP1, NSA2, NUCB1, NUCKS1, NUCLEOLIN, NUDCD3, NUDT14, NUDT16, NUDT21, NUFIP2, NUMA1, NUTF2, OAZ2, OCIAD1, OGA, OGFR, OGT, OS9, OST4, OTUD5, P4HB, PA2G4, PABPC1, PABPN1, PAFAH1B2, PALM, PAM, PAPOLA, PARVA, PAXX, PCBP1, PCBP2, PCM1, PCMTD1, PCNP, PDAP1, PDCD4, PDCD6, PDCD6IP, PDHB, PDIA3, PDLIM1, PDLIM5, PDXDC1, PECAM1, PEPD, PEX19, PFDN1, PFDN2, PGRMC2, PHACTR2, PHB1, PHB2, PHF10, PI4KB, PICALM, PIGT, PIK3C2A, PIM3, PINK1, PIP5K1C, PKN1, PLAT, PLEC, PLPP1, PLS3, PLVAP, PLXND1, PMPCB, PNN, PNPLA2, PNRC1, PNRC2, PODXL, POGK, POLDIP2, POLR2A, POLR2B, POLR2G, POMP, PPIA, PPIB, PPIE, PPM1G, PPP1R11, PPP1R14B, PPP1R2, PPP2CA, PPP2CB, PPP4C, PPP4R3B, PPP6C, PPP6R3, PQBP1, PRAF2, PRCP, PRDX3, PRDX4, PRKAR1A, PRKCSH, PRKDC, PRMT1, PRMT2, PRP4K, PRPF31, PRPF6, PRRC2A, PRRC2C, PRSS23, PSMA1, PSMA2, PSMA3, PSMA4, PSMA6, PSMA7, PSMB1, PSMB2, PSMB3, PSMB4, PSMB5, PSMC1, PSMC2, PSMC3, PSMC6, PSMD11, PSMD12, PSMD13, PSMD3, PSMD4, PSMD6, PSMD8, PSME1, PSME2, PSME3IP1, PSMF1, PSMG2, PTBP1, PTGES3, PTMA, PTP4A2, PTPRG, PTPRM, PTS, PTTG1IP, PUM1, PURB, PXN, PYCR2, PYURF, QKI, QRICH1, QSOX1, RAB11A, RAB11B, RAB14, RAB1A, RAB1B, RAB21, RAB4B, RAB5A, RAB5B, RAB5C, RAB6A, RAB7A, RAC1, RACK1, RAD21, RAD23A, RAD23B, RAF1, RALY, RAMP2, RAMP3, RAN, RANBP1, RANBP2, RAP1A, RAP1B, RAPGEF1, RARA, RB1CC1, RBBP6, RBBP7, RBCK1, RBM10, RBM17, RBM25, RBM3, RBM39, RBM4, RBM42, RBM5, RBM8A, RBMX, RDX, RELA, RER1, RGCC, RGS3, RHOA, RHOB, RHOC, RIC8A, RIPOR1, RNASEK, RNF10, RNF126, RNF13, RNF145, RNF146, RNF181, RNF5, RNF7, RNH1, RNPS1, RPA1, RPL10, RPL10A, RPL11, RPL12, RPL13, RPL13A, RPL14, RPL15, RPL18, RPL19, RPL21, RPL22, RPL22L1, RPL23, RPL23A, RPL24, RPL26, RPL27, RPL27A, RPL29, RPL3, RPL30, RPL31, RPL32, RPL35, RPL36, RPL37, RPL37A, RPL38, RPL4, RPL5, RPL6, RPL7, RPL7A, RPL8, RPLP0, RPLP2, RPN1, RPN2, RPS11, RPS12, RPS14, RPS15A, RPS16, RPS18, RPS19, RPS2, RPS20, RPS21, RPS23, RPS24, RPS25, RPS26, RPS27, RPS27L, RPS3, RPS3A, RPS4X, RPS5, RPS6, RPS7, RPS8, RPS9, RPSA, RRAGA, RRBP1, RSL24D1, RSRC2, RSRP1, RTCB, RTF2, RTRAF, RXRB, S100A13, S1PR1, SAE1, SAFB, SAFB2, SAP30BP, SAR1A, SAT1, SBDS, SBNO2, SCAF11, SCARB2, SCP2, SCYL1, SDCBP, SDF4, SDHAF2, SDHB, SDHD, SEC11A, SEC13, SEC14L1, SEC16A, SEC23A, SEC31A, SEC61A1, SEC61G, SEC63, SELENOF, SELENOH, SELENOS, SEM1, SENP6, SEPHS2, SERBP1, SERF2, SERINC1, SERINC3, SERPINB1, SERPINB6, SERPINE1, SET, SF3A1, SF3B1, SF3B2, SF3B3, SF3B5, SF3B6, SFPQ, SH3BGRL, SH3BGRL2, SH3GL1, SH3GLB1, SHARPIN, SHC1, SHISA5, SIGIRR, SIVA1, SIX3, SLC12A2, SLC1A4, SLC25A25, SLC25A39, SLC25A5, SLC25A6, SLC2A1, SLC2A3, SLC38A10, SLC38A2, SLC39A7, SLC3A2, SLC44A2, SLCO2A1, SLTM, SLU7, SMAD2, SMARCA2, SMARCA5, SMARCE1, SMIM19, SMPD1, SND1, SNF8, SNRK, SNRNP70, SNRPA1, SNRPB, SNRPC, SNRPD1, SNRPD2, SNRPD3, SNRPE, SNRPF, SNU13, SNX1, SNX17, SNX3, SNX5, SOCS3, SOD2, SON, SORBS3, SORT1, SOX18, SPAG9, SPARC, SPARCL1, SPART, SPCS2, SPCS3, SPG7, SPTBN1, SQSTM1, SRA1, SRM, SRP68, SRP72, SRPRA, SRRM1, SRRM2, SRSF1, SRSF10, SRSF11, SRSF2, SRSF3, SRSF4, SRSF5, SRSF9, SS18, SSB, SSBP1, SSBP4, SSR1, SSR2, SSR3, SSRP1, STAG2, STAT1, STAT2, STAT3, STAU1, STC1, STK11, STK25, STOM, STOML2, STRAP, STT3B, STX12, STX5, SUB1, SUGT1, SUMO2, SUMO3, SUN1, SUPT4H1, SUPT5H, SUPT6H, SURF4, SYF2, SYNCRIP, SYNE2, SYNPO, SYPL1, SZRD1, TACC1, TAF10, TAF9, TAGLN2, TAMALIN, TAOK1, TAPBP, TARDBP, TBC1D9, TCF4, TCP1, TFE3, TFG, TGFBR2, TGM2, TGOLN2, THBD, THRAP3, TIA1, TIAL1, TIMMDC1, TIMP3, TINAGL1, TM2D1, TM2D3, TM4SF1, TM9SF2, TM9SF3, TMBIM4, TMBIM6, TMED10, TMED2, TMED7, TMED9, TMEM109, TMEM127, TMEM165, TMEM167B, TMEM183A, TMEM184B, TMEM204, TMEM219, TMEM245, TMEM248, TMEM259, TMEM33, TMEM50A, TMEM9B, TMSB10, TMT1A, TMX2, TNFAIP2, TNFRSF1A, TNKS2, TNS2, TOMM20, TOMM22, TOMM5, TOP1, TOR1AIP2, TPD52L2, TPM3, TPM4, TPP1, TPT1, TRA2B, TRAM1, TRAP1, TRAPPC3, TRIM28, TRIP12, TRIR, TRMT112, TRPC4AP, TSC22D1, TSG101, TSPAN14, TSPAN4, TSPAN9, TTC19, TUBB, TUFM, TXN, TXNDC15, TXNIP, TXNRD1, UBA1, UBA52, UBAP1, UBAP2L, UBC, UBE2A, UBE2B, UBE2D2, UBE2D3, UBE2G1, UBE2H, UBE2I, UBE2J2, UBE2K, UBE2L3, UBE2Q1, UBE2V1, UBE2Z, UBE4A, UBR5, UBXN1, UFC1, UFD1, UFM1, UGP2, UNC50, UPF1, UPF3A, UPP1, USF2, USO1, USP34, USP47, USP7, USP9X, UTRN, UXT, VAMP3, VAMP5, VAPA, VAT1, VCP, VIM, VKORC1, VMA21, VMA22, VMP1, VPS26A, VPS28, VPS39, VPS51, VSIR, VWF, WAC, WARS1, WASL, WBP11, WDR1, WDR13, WDR26, WDR33, WDR82, WDR83OS, WIPI2, WNK1, WRNIP1, WSB1, WTAP, WWTR1, XRCC5, XRCC6, YAP1, YBX3, YIF1B, YIPF3, YIPF4, YME1L1, YTHDC1, YTHDF2, YWHAE, YWHAZ, YY1, YY1AP1, ZBTB38, ZBTB7A, ZDHHC5, ZFAND3, ZFP36, ZFP36L1, ZFP36L2, ZFR, ZMIZ1, ZMYND11, ZNF207, ZNF358, ZNF706, ZNHIT1, ZRANB1, ZSCAN18, ZYX

Column: iovs-64-13-40_s002.xlsx-Fibroblast-gene
Caption: (Fig. 3F). CSIDE then provides differential expression results split for each individual cell type (**Supplementary File S1**)  Supplement 2
Genes (1132): AAMP, ABCA8, ABCD3, ABCF2, ABI3BP, ABLIM1, ACADVL, ACOX1, ACP1, ACSL4, ACTB, ACTG1, ACTN1, ADD3, ADH5, ADI1, ADM, ADNP, ADRM1, AEBP1, AFF4, AGPAT1, AIP, AK3, AK6, AKAP12, AKIRIN1, AKIRIN2, AKR1A1, AKT1, ALDH2, ALDOA, ALKAL2, ALKBH5, AMFR, ANAPC13, ANKH, ANKRD10, ANP32B, ANTXR1, ANXA11, ANXA2, ANXA5, ANXA7, AP2M1, AP3S1, APEX1, APH1A, APOD, APOL2, APRT, ARCN1, ARF1, ARF4, ARF6, ARHGDIA, ARID1A, ARIH1, ARL1, ARL2BP, ARL4D, ARL6IP4, ATG12, ATG3, ATG4B, ATMIN, ATN1, ATP13A3, ATP1B3, ATP2A2, ATP5PB, ATP6AP2, ATP6V0E1, ATP6V1G1, ATRAID, ATXN10, AUP1, AZI2, B4GALT1, B4GALT5, BABAM1, BACC1, BAG6, BAMBI, BCL6, BCL7C, BCLAF1, BDH2, BECN1, BGN, BLVRA, BMI1, BMP5, BORCS7, BPNT2, BRD4, BRK1, BST2, BTF3, BTF3L4, BUD31, BZW1, C11orf58, C12orf57, C14orf119, C19orf53, C1QBP, C1QTNF1, C1R, C1S, C22orf39, C3, C6orf62, C9orf78, CALCOCO1, CALU, CAMK2D, CAMLG, CAPN1, CAPN2, CAPNS1, CAPRIN1, CAST, CAVIN1, CCDC47, CCDC71L, CCND2, CCNDBP1, CCNL1, CCPG1, CCT2, CCT5, CCT6A, CCT7, CCT8, CCZ1, CD164, CD2BP2, CD63, CD81, CD99, CDH11, CDK2AP1, CDKN1A, CDV3, CEBPB, CEBPD, CERS2, CETN2, CFH, CGGBP1, CHCHD5, CHD2, CHD3, CHI3L1, CHID1, CHKB, CHLSN, CHMP2A, CHMP3, CHMP4B, CHMP5, CHP1, CHPF, CHTOP, CHURC1, CIAO1, CKAP4, CLDND1, CLEC11A, CLPP, CLTA, CMPK1, CNBP, CNIH1, CNN2, CNN3, CNOT1, CNTN1, COA5, COL16A1, COL1A1, COL1A2, COL3A1, COL6A1, COL6A2, COL8A2, COMMD6, COPA, COPB1, COPB2, COPG1, COPS2, COPS8, COQ10B, COX7A1, CP, CPNE1, CPSF6, CREG1, CRIM1, CRTAP, CSDE1, CSF1, CSNK1A1, CSNK1D, CSNK1G2, CSNK2B, CTBP1, CTDNEP1, CTDSP1, CTDSP2, CTNNB1, CTSA, CTSC, CTSL, CUL3, CUX1, CXCL12, CYB5R3, CYBRD1, CYP1B1, DAD1, DAP, DAZAP1, DAZAP2, DCN, DDX39B, DDX3X, DDX42, DDX5, DDX6, DEGS1, DGUOK, DHRS3, DHX15, DHX9, DLGAP4, DMAC1, DNAJA1, DNAJB9, DNAJC15, DNAJC4, DNAJC8, DNPH1, DPM3, DPP7, DPY30, DRAP1, DUT, DYNLL1, EBF1, ECE1, EDF1, EDN3, EEF1B2, EEF1D, EEF2, EFEMP1, EFEMP2, EGR1, EID1, EIF1AX, EIF1B, EIF2A, EIF2S2, EIF2S3, EIF3A, EIF3E, EIF3F, EIF3G, EIF3H, EIF3I, EIF3K, EIF3M, EIF4A1, EIF4A2, EIF4A3, EIF4B, EIF4G1, EIF4G2, EIF4H, EIF5, EIF5A, EIF6, ELAVL1, ELN, ELOB, EMC2, EMC3, EMC4, EMC7, EMD, EMILIN1, EMP1, ENSA, ENY2, ERCC1, ERGIC3, ERH, ERI3, ERRFI1, ERVK3-1, ESD, ESYT2, ETF1, ETFA, F3, FAAP20, FABP5, FAM107A, FAM120A, FAM91A1, FAU, FBH1, FBL, FBLN1, FBLN5, FBXO11, FDX1, FGFR1, FHL1, FHL2, FKBP9, FLYWCH2, FMC1, FMOD, FN1, FNDC3A, FNTA, FOXC1, FOXO3, FSTL1, FTL, FTO, FUBP1, FUNDC2, FUS, FXR1, FYTTD1, G3BP1, G3BP2, G6PD, GABARAPL1, GAK, GANAB, GBE1, GCSH, GDI2, GEM, GGNBP2, GGT5, GLG1, GLRX, GLS, GNA11, GNB2, GNG10, GNL1, GOLGA2, GOLGB1, GORASP2, GPS1, GRHPR, GSK3A, GSN, GSPT1, GSTA4, GSTM3, GSTO1, GTF2A2, GTF2F1, GYG1, H1-10, H2AJ, H3-3B, HADHA, HADHB, HAX1, HDAC2, HDDC2, HDGF, HDLBP, HERPUD1, HEXA, HEXB, HIGD1A, HM13, HMGN2, HMOX1, HNRNPA0, HNRNPA1, HNRNPA2B1, HNRNPA3, HNRNPAB, HNRNPC, HNRNPD, HNRNPDL, HNRNPF, HNRNPH1, HNRNPK, HNRNPM, HNRNPR, HNRNPU, HNRNPUL1, HSD17B4, HSP90B1, HSPA13, HSPA5, HSPA9, HTATSF1, IAH1, IARS1, ID1, ID3, IFI16, IFITM1, IFITM2, IFITM3, IFT25, IFT57, IGFBP4, IGFBP5, IGFBP6, IGFBP7, ILF2, IMP3, IMP4, IMPDH2, INTS11, IPO5, IPO7, IPO9, IRF2BPL, IRF3, IRX2, ISCU, ISLR, IST1, ITGB5, ITM2B, JAG1, JAM3, JCAD, JKAMP, JTB, KANK2, KAT8, KDELR1, KDELR2, KDSR, KEAP1, KHDRBS1, KIF5B, KLF9, KLHDC3, KPNB1, KRT10, KRTCAP2, KXD1, LAMB2, LAMTOR1, LAPTM4A, LARP6, LASP1, LEPR, LGALS1, LGALS3, LGALS3BP, LITAF, LMAN1, LMAN2, LMO4, LPIN1, LPL, LRP1, LRP10, LRPAP1, LRRC41, LRRC47, LRRC75A, LSM1, LSM10, LSM5, LSM7, LTAP1, LTBP2, LTBP3, LUC7L2, LY6E, MAF1, MAGED2, MAGOH, MAN1C1, MAN2C1, MANBAL, MAOA, MAP1LC3B, MAP2K3, MAPK1, MAPK1IP1L, MAPK3, MAPKAPK2, MARCHF6, MAT2A, MAX, MBD2, MCL1, MCTS1, MDH2, MDK, MED29, MFAP4, MGP, MIDN, MLLT1, MMADHC, MMP2, MMP24OS, MOCS2, MORF4L1, MORF4L2, MRC2, MRFAP1, MRPL2, MRPL20, MRPL24, MRPL32, MRPL33, MRPL4, MRPL43, MRPL51, MRPS15, MRPS18C, MRPS21, MRPS24, MT1A, MT1M, MT2A, MTCH1, MTDH, MTFR1L, MVP, MXRA8, MYDGF, MYH10, MYL12A, MYL12B, NAA20, NAB1, NACA, NAP1L1, NAPA, NAXE, NBDY, NBR1, NCOA4, NCOA7, NCOR2, NCSTN, NDEL1, NDN, NDUFA11, NDUFA13, NDUFAF8, NDUFS4, NDUFS5, NDUFV2, NFE2L2, NFIA, NFIC, NHP2, NID1, NISCH, NME2, NME4, NNMT, NOLC1, NONO, NOP53, NOTCH2, NPM1, NR1H2, NRBP1, NRP1, NRP2, NSA2, NSMF, NUCB1, NUCKS1, NUCLEOLIN, NUDT21, NUDT4, NUFIP2, NUMA1, NUTF2, OAF, OAT, OCIAD1, OGFR, OGN, OGT, OLFML3, OS9, OST4, P4HB, PA2G4, PABPC1, PABPC4, PABPN1, PAIP1, PAPOLA, PARVA, PCBP1, PCBP2, PCNP, PCOLCE, PDCD5, PDCD6, PDGFRA, PDHB, PDIA3, PDLIM5, PEF1, PENK, PEPD, PEX19, PFDN2, PFDN4, PFDN5, PFKFB3, PGD, PGRMC1, PHACTR2, PHB1, PHB2, PHF10, PI16, PI4KB, PIGT, PIN4, PLAC9, PLEC, PLEKHA6, PLIN2, PLPP3, PLXNB2, PMPCB, PNRC1, PNRC2, POLD4, POLR2A, POLR2E, POLR2L, POR, PPDPF, PPIB, PPIE, PPP1R12B, PPP2CA, PPP2CB, PPP4C, PPP6C, PRAF2, PRDX1, PRDX3, PRDX4, PRDX6, PRELP, PRKACA, PRKAR1A, PRKCSH, PRNP, PRPF31, PRR13, PRRC2A, PSAP, PSMA1, PSMA2, PSMA3, PSMA4, PSMA5, PSMA7, PSMB1, PSMB2, PSMB3, PSMB4, PSMB5, PSMC1, PSMC2, PSMC3, PSMC5, PSMD11, PSMD12, PSMD13, PSMD3, PSMD8, PSME1, PSMF1, PSMG2, PTBP1, PTGES3, PTMA, PTOV1, PTP4A2, PTS, PTX3, PUM1, PYCR2, PYURF, QRICH1, RAB11B, RAB1A, RAB1B, RAB21, RAB34, RAB4B, RAB5B, RAB7A, RABGEF1, RACK1, RAD23A, RAD23B, RALY, RAMP2, RAN, RANBP1, RANBP2, RARA, RARRES2, RB1CC1, RBBP6, RBBP7, RBCK1, RBM25, RBM3, RBM39, RBM42, RBM8A, RBMX, RBP4, RBPJ, RER1, RHBDD2, RHOA, RHOQ, RIC8A, RING1, RNASEH2C, RNF10, RNF114, RNF126, RNF145, RNF146, RNF181, RNF5, RNF7, RNH1, ROMO1, RPA1, RPAIN, RPL10, RPL10A, RPL11, RPL12, RPL13, RPL13A, RPL14, RPL15, RPL18, RPL18A, RPL19, RPL22, RPL22L1, RPL23, RPL23A, RPL24, RPL26, RPL27, RPL27A, RPL29, RPL3, RPL30, RPL31, RPL35, RPL36, RPL36AL, RPL37, RPL38, RPL39, RPL4, RPL5, RPL6, RPL7, RPL7A, RPL8, RPLP0, RPLP2, RPN1, RPN2, RPS11, RPS12, RPS14, RPS15A, RPS16, RPS17, RPS18, RPS2, RPS20, RPS21, RPS23, RPS25, RPS26, RPS27, RPS27L, RPS3, RPS4X, RPS5, RPS6, RPS8, RPS9, RPSA, RRAGA, RSL1D1, RSL24D1, RSRC2, RSRP1, RTCB, RTRAF, RUSC2, RUSF1, RXRB, S100A11, S100A13, S100A6, S1PR3, SAA1, SAE1, SAFB, SAFB2, SAR1A, SARNP, SAT1, SBDS, SBNO2, SCP2, SCYL1, SDC2, SDC4, SDF4, SDHAF2, SDHB, SDHC, SDHD, SEC11A, SEC13, SEC16A, SEC22B, SEC23A, SEC31A, SEC61A1, SEC61B, SEC61G, SEC63, SELENOF, SELENOH, SELENOM, SELENOP, SELENOS, SELENOT, SEM1, SENP6, SEPHS2, SERBP1, SERF2, SERINC3, SERPINA3, SERPINE1, SERPING1, SERPINH1, SET, SF3A1, SF3B1, SF3B2, SF3B3, SF3B5, SF3B6, SFPQ, SFRP4, SH3GL1, SHC1, SHISA4, SHISA5, SIVA1, SKP1, SLC25A25, SLC25A28, SLC25A3, SLC25A39, SLC25A5, SLC25A6, SLC38A10, SLC38A2, SLC39A14, SLC39A7, SLC3A2, SLC48A1, SLC7A8, SLPI, SLU7, SMIM14, SMIM19, SMPD1, SND1, SNF8, SNRPA1, SNRPB, SNRPD1, SNRPD2, SNRPD3, SNRPE, SNRPF, SNTB2, SNX1, SNX17, SNX3, SNX5, SOD2, SOD3, SON, SORBS3, SPART, SPCS2, SPIN1, SPINT2, SQSTM1, SRA1, SRM, SRP68, SRP72, SRPRA, SRRM2, SRSF1, SRSF11, SRSF2, SRSF3, SRSF5, SRSF6, SRSF9, SSB, SSBP1, SSR1, SSR3, SSR4, SSRP1, ST13, ST6GALNAC6, STAG2, STAT1, STAT2, STAT3, STAU1, STK11, STK25, STK39, STOM, STRAP, STT3B, STX16, SUB1, SUCLG1, SUGT1, SULF1, SUMO2, SUMO3, SUPT4H1, SUPT5H, SUPT6H, SURF1, SURF4, SYNCRIP, SZRD1, TADA3, TAF10, TAF9, TALDO1, TAOK1, TARDBP, TBCA, TBL1XR1, TCEAL4, TCEAL8, TCEAL9, TCP1, TFG, TGM2, TIMM10, TIMM13, TIMM17A, TIMMDC1, TIMP1, TIMP2, TKT, TM2D1, TM9SF2, TM9SF3, TMBIM4, TMBIM6, TMED10, TMED2, TMED7, TMED9, TMEM120A, TMEM14C, TMEM165, TMEM167B, TMEM205, TMEM222, TMEM230, TMEM248, TMEM258, TMEM50A, TMEM59, TMEM9B, TMT1A, TMX2, TNFAIP2, TNFRSF12A, TNFRSF1A, TNIP1, TNS2, TNS3, TOMM20, TOMM22, TOMM5, TOP1, TOR1AIP2, TPD52L2, TRA2B, TRAM1, TRIM8, TRIP6, TRIR, TSC22D3, TSKU, TSPAN4, TSPYL1, TSPYL2, TUBA1C, TUFM, TUSC3, TXN, TXNDC15, TXNRD1, UBA1, UBA52, UBAP1, UBC, UBE2A, UBE2B, UBE2D2, UBE2D3, UBE2E1, UBE2H, UBE2I, UBE2J2, UBE2L3, UBE2M, UBE2Q1, UBR5, UFD1, UFM1, UGP2, UNC50, UPF1, UPK3BL1, UQCRC2, USP7, USP9X, UXT, VAMP3, VAPA, VASN, VCP, VEGFB, VEZF1, VIM, VKORC1, VMP1, VPS26A, WAC, WASL, WBP11, WDR13, WDR33, WDR45, WDR6, WDR82, WFS1, WNK1, WRNIP1, WSB1, WTAP, XBP1, XRCC5, XRCC6, YAP1, YBX3, YIF1A, YIPF3, YME1L1, YTHDC1, YTHDF2, YWHAE, YWHAZ, YY1, YY1AP1, ZBED11, ZBTB4, ZBTB7A, ZFAND3, ZFAND5, ZFP36, ZFP36L1, ZFP36L2, ZFR, ZMYND11, ZNF207, ZNF32, ZNF358, ZNF664, ZRANB1

Column: iovs-64-13-40_s002.xlsx-Immune-gene
Caption: (Fig. 3F). CSIDE then provides differential expression results split for each individual cell type (**Supplementary File S1**)  Supplement 2
Genes (1058): AAMP, ABHD17A, ABI1, ACADVL, ACP1, ACSL1, ACSL4, ACTB, ACTR2, ACTR3, ADRM1, AGFG1, AHSA1, AIP, AKIRIN1, AKIRIN2, AKR1A1, AKR1B1, AKT1, ALDOA, ANAPC11, ANAPC16, ANKRD11, ANKRD13D, ANP32A, ANP32B, ANXA1, ANXA11, ANXA5, ANXA7, AP1B1, AP1S2, AP2S1, AP3S1, APEX1, APH1A, API5, APMAP, APRT, ARCN1, ARF1, ARF3, ARF4, ARF5, ARF6, ARHGDIA, ARHGDIB, ARL6IP4, ARL8A, ARL8B, ARPC1B, ARPC2, ARPC3, ARPC4, ARPC5, ARPC5L, ARRDC2, ATF4, ATG12, ATG3, ATG4B, ATOX1, ATP13A3, ATP1B3, ATP5F1E, ATP5MC2, ATP5MC3, ATP5MF, ATP5MG, ATP5PB, ATP5PD, ATP5PO, ATP6AP2, ATP6V0B, ATP6V0D1, ATP6V0E1, ATP6V1G1, ATRAID, AUP1, AZIN1, B2M, B4GALT1, BABAM1, BACC1, BAG6, BANF1, BCAP31, BCAS2, BCL7B, BCL7C, BECN1, BLOC1S1, BLOC1S2, BLVRA, BLVRB, BRI3, BRK1, BST2, BTF3, BTF3L4, BTG1, BUD23, BUD31, BZW1, C11orf58, C14orf119, C19orf53, C1QA, C1QB, C1QBP, C1QC, C9orf78, CAB39, CACYBP, CALR, CANX, CAP1, CAPN1, CAPN2, CAPNS1, CAPZA1, CAPZA2, CAPZB, CARD19, CAST, CCDC12, CCDC124, CCND3, CCNDBP1, CCT2, CCT4, CCT5, CCT6A, CCT7, CCT8, CCZ1, CD14, CD163, CD164, CD2BP2, CD44, CD55, CD63, CD74, CD99, CDC123, CDC37, CDC42, CDC42SE1, CDV3, CEBPB, CFL1, CFLAR, CHCHD1, CHCHD2, CHCHD5, CHD2, CHID1, CHMP1A, CHMP1B, CHMP2A, CHMP3, CHMP4B, CHTOP, CIAO1, CIB1, CISD2, CISD3, CLDND1, CLIC1, CLPP, CLTA, CMC2, CMPK1, CNBP, CNDP2, CNIH1, CNIH4, CNN2, CNOT1, CNPY2, COA5, COMMD6, COPA, COPB1, COPB2, COPE, COPG1, COPS2, COPS9, COPZ1, COQ10B, COTL1, COX4I1, COX6B1, COX7C, COX8A, CPNE1, CREG1, CRIP1, CSDE1, CSNK1D, CSNK1G2, CSNK2B, CSTB, CTBP1, CTDNEP1, CTDSP1, CTSA, CTSB, CTSC, CTSL, CTSZ, CUL3, CYB5B, CYBA, CYCS, CYTH1, DAD1, DAP, DAP3, DAZAP1, DAZAP2, DBNL, DCTN6, DDX39B, DDX5, DDX6, DEGS1, DENND5A, DHX9, DNAJA2, DNAJB6, DNAJC15, DNAJC4, DNAJC7, DNAJC8, DNM2, DPP7, DRAP1, DUSP1, DYNLT1, DYRK1A, ECH1, EDF1, EEF1B2, EEF1D, EEF2, EIF1, EIF1AX, EIF2A, EIF2S2, EIF2S3, EIF3A, EIF3D, EIF3E, EIF3F, EIF3G, EIF3H, EIF3I, EIF3K, EIF3M, EIF4A3, EIF4B, EIF4E, EIF4G1, EIF4G2, EIF4H, EIF5A, EIF6, ELAVL1, ELOB, ELOC, EMC3, EMC4, EMC7, EMD, EMP3, ENSA, EPS15, ERCC1, ERGIC3, ERP29, ERVK3-1, ETF1, ETFA, EZR, FAAP20, FAM120A, FAM177A1, FAM32A, FAM50A, FAM89B, FARSA, FASTK, FAU, FBL, FBRSL1, FBXO11, FCER1G, FCGRT, FDX1, FKBP4, FKBP5, FLII, FLOT1, FLOT2, FTL, FUBP1, FXR1, FYN, FYTTD1, G3BP2, G6PD, GAA, GADD45GIP1, GAK, GDI2, GLRX3, GLS, GNAI2, GNB2, GNG10, GNG5, GNPTG, GOLPH3, GORASP2, GPBP1, GPR108, GPS2, GRAMD1A, GRB2, GRINA, GRK2, GRN, GSPT1, GSTK1, GSTO1, GTF2F1, GTF3A, GTF3C6, GTPBP1, GYG1, GYPC, H2AZ2, H3-3A, H3-3B, HADHA, HADHB, HAX1, HDGF, HEBP2, HERPUD1, HEXA, HEXB, HIF1A, HIGD2A, HIKESHI, HLA-A, HLA-B, HLA-C, HLA-DPA1, HLA-DPB1, HLA-DQA1, HLA-DQB1, HLA-DRA, HLA-DRB1, HLA-DRB5, HM13, HMGB1, HMGB2, HMGN2, HMOX1, HNRNPA0, HNRNPA1, HNRNPA2B1, HNRNPA3, HNRNPAB, HNRNPC, HNRNPD, HNRNPDL, HNRNPF, HNRNPK, HNRNPU, HNRNPUL1, HSBP1, HSD17B4, HSP90AA1, HSP90AB1, HSP90B1, HSPA5, HSPA8, HSPA9, HSPB1, HSPD1, HSPE1, HSPH1, IAH1, ID2, IDH3G, IER2, IER3, IFI16, IFI30, IFITM2, IFNGR1, IFNGR2, IK, ILF2, IMP3, IMP4, INTS11, IRF3, ISCU, IST1, JPT1, JTB, KARS1, KDELR1, KDELR2, KHDRBS1, KIF5B, KRT10, KRTCAP2, KXD1, LAGE3, LAMP1, LAMTOR1, LAMTOR2, LAMTOR3, LAMTOR4, LAP3, LAPTM5, LASP1, LGMN, LITAF, LMAN1, LMAN2, LRPAP1, LRRC75A, LSM1, LSM10, LSM2, LSM3, LSM4, LSM5, LSM7, LTAP1, LYPLA2, M6PR, MAF1, MAGOH, MAP1LC3B, MAP2K1, MAP2K3, MAPK1, MAPK1IP1L, MAPKAPK2, MARCKS, MAT2B, MAX, MAZ, MBD2, MBNL1, MCL1, MCTS1, MDH2, MEA1, MECP2, MED15, MED29, MED4, METRNL, METTL26, MFSD1, MGAT1, MKNK2, MMADHC, MMP24OS, MOB1A, MORF4L1, MRPL10, MRPL12, MRPL13, MRPL17, MRPL18, MRPL20, MRPL21, MRPL22, MRPL23, MRPL24, MRPL4, MRPL51, MRPL52, MRPL57, MRPS11, MRPS18C, MRPS21, MRPS6, MSN, MTCH2, MTDH, MTPN, MVP, MXD4, MYDGF, MYL12A, MYL12B, MYL6, NAA20, NAB1, NACA, NAGK, NAMPT, NAP1L1, NAXE, NBDY, NCOA4, NDEL1, NDUFA11, NDUFA13, NDUFA3, NDUFA6, NDUFB11, NDUFS5, NDUFS6, NDUFV2, NEDD8, NELFE, NFE2L2, NFKBIA, NHP2, NINJ1, NME2, NOL7, NONO, NOP10, NOP53, NPC2, NPM1, NR1H2, NRBP1, NSA2, NUCB1, NUCLEOLIN, NUDC, NUDT16, NUDT21, NUTF2, OAZ1, OGFR, OGFRL1, OGT, OS9, OST4, OTUD5, P4HB, PA2G4, PABPC1, PABPC4, PAPOLA, PAXX, PCBP1, PCBP2, PCNP, PDCD4, PDCD6, PDCD6IP, PDIA3, PDIA6, PDXK, PEPD, PET100, PFDN1, PFDN2, PFDN4, PFDN5, PFDN6, PFKFB3, PFN1, PGD, PHB1, PHB2, PHF20, PHPT1, PIGT, PIK3R1, PIM3, PKN1, PLEKHB2, PLEKHJ1, PLIN2, PLTP, PNRC1, PNRC2, POLDIP2, POLR1D, POLR2B, POLR2E, POLR2G, POLR2J, POLR2K, POLR2L, POMP, PPIA, PPIB, PPIE, PPM1G, PPP1CA, PPP1CB, PPP1R11, PPP1R14B, PPP1R2, PPP2CA, PPP2R5C, PPP4C, PPP6C, PPT1, PQBP1, PRDX3, PRDX4, PRELID1, PRKACA, PRMT2, PRPF31, PRR13, PSAP, PSENEN, PSMA1, PSMA2, PSMA3, PSMA4, PSMA5, PSMA6, PSMA7, PSMB1, PSMB2, PSMB3, PSMB4, PSMB6, PSMC1, PSMC2, PSMC3, PSMC4, PSMC6, PSMD13, PSMD14, PSMD3, PSMD4, PSMD6, PSMD7, PSMD8, PSME1, PSMF1, PSMG2, PTGES3, PTMA, PTP4A2, QRICH1, RAB10, RAB1A, RAB1B, RAB21, RAB31, RAB5C, RAB5IF, RAB7A, RABGEF1, RAC1, RACK1, RAD23A, RAD23B, RALY, RAN, RANBP1, RANBP2, RANGAP1, RAP1A, RAP1B, RARA, RBCK1, RBM25, RBM3, RBM39, RBM42, RBM8A, RBPJ, RER1, REX1BD, RGS2, RHOA, RIC8A, RNASE1, RNASEH2C, RNASEK, RNF10, RNF114, RNF126, RNF13, RNF130, RNF145, RNF181, RNF5, RNF7, RNH1, RNPS1, ROMO1, RPA1, RPA3, RPL10, RPL10A, RPL11, RPL12, RPL13, RPL13A, RPL14, RPL15, RPL18, RPL18A, RPL19, RPL22, RPL22L1, RPL23, RPL23A, RPL24, RPL26, RPL27, RPL27A, RPL29, RPL3, RPL30, RPL31, RPL32, RPL35, RPL35A, RPL36, RPL36A, RPL36AL, RPL37, RPL37A, RPL38, RPL39, RPL4, RPL5, RPL6, RPL7, RPL7A, RPL8, RPL9, RPLP0, RPLP2, RPN1, RPN2, RPP21, RPS10, RPS11, RPS12, RPS14, RPS15A, RPS16, RPS17, RPS18, RPS19, RPS2, RPS20, RPS21, RPS23, RPS25, RPS26, RPS27, RPS27A, RPS27L, RPS29, RPS3, RPS3A, RPS4X, RPS5, RPS6, RPS7, RPS8, RPS9, RPSA, RSL1D1, RSL24D1, RSRP1, RTCB, RTF2, RTRAF, S100A11, S100A4, S100A8, S100A9, SAFB2, SAP30BP, SAR1A, SARAF, SARNP, SAT1, SCAF11, SCAND1, SCP2, SDCBP, SDF4, SDHAF2, SDHB, SDHC, SDHD, SEC11A, SEC13, SEC31A, SEC61A1, SEC61B, SEC61G, SELENOF, SELENOH, SELENOK, SELENOP, SELENOS, SELENOT, SEM1, SEPHS2, SERBP1, SERF2, SERP1, SERPINB1, SET, SF1, SF3A1, SF3B1, SF3B2, SF3B3, SF3B5, SF3B6, SFPQ, SH3BGRL, SH3BGRL3, SH3GLB1, SHARPIN, SIGIRR, SIRPA, SIRT2, SLC25A3, SLC25A39, SLC25A5, SLC25A6, SLC38A10, SLU7, SMAP2, SMARCA2, SMARCA5, SMIM19, SMS, SND1, SNF8, SNN, SNRPA1, SNRPB, SNRPC, SNRPD1, SNRPD2, SNRPD3, SNRPE, SNRPF, SNRPG, SNU13, SNX1, SNX17, SNX3, SNX5, SOD2, SPCS2, SPCS3, SPG21, SRA1, SRGN, SRM, SRP19, SRP68, SRP72, SRPRA, SRRM1, SRRM2, SRSF2, SRSF3, SRSF5, SRSF9, SSB, SSBP1, SSBP4, SSNA1, SSR1, SSR2, SSR3, SSR4, SSRP1, SSU72, ST13, ST6GALNAC6, STAB1, STAG2, STAT1, STAU1, STIP1, STOML2, STRAP, STT3B, STX5, STX7, SUB1, SUMO1, SUMO2, SUMO3, SUPT4H1, SUPT6H, SURF1, SURF4, SYAP1, SYF2, SZRD1, TADA3, TAF10, TAF9, TAGLN2, TALDO1, TAPBP, TCP1, TFG, TFRC, TGFBI, TGOLN2, THBS1, THRAP3, TIMM10, TIMM13, TIMM17A, TIMM23, TIMM8B, TIMMDC1, TIMP1, TKT, TM2D3, TM9SF2, TMBIM4, TMBIM6, TMED10, TMED2, TMED7, TMED9, TMEM127, TMEM147, TMEM165, TMEM167A, TMEM167B, TMEM183A, TMEM208, TMEM219, TMEM248, TMEM258, TMEM33, TMEM50A, TMEM9B, TMSB10, TMSB4X, TNFAIP2, TNIP1, TOMM20, TOMM22, TOMM5, TOP1, TPD52L2, TPM3, TPM4, TPP1, TPT1, TRA2B, TRAM1, TRIR, TRMT112, TRPC4AP, TSC22D3, TSG101, TSPAN4, TSPO, TSPYL2, TUBA1B, TUBB, TUFM, TXN, TXNDC17, TXNL4A, TYROBP, UBA1, UBA52, UBALD2, UBAP1, UBC, UBE2A, UBE2B, UBE2D2, UBE2D3, UBE2G1, UBE2I, UBE2J2, UBE2L3, UBE2M, UBE2N, UBE2Q1, UBE2Z, UBL5, UBXN1, UFC1, UFD1, UFM1, UGP2, UPF1, UPP1, UQCR11, UQCRFS1, USF2, USO1, USP7, UXT, VAMP3, VAPA, VCP, VKORC1, VMA21, VPS26A, VPS28, VPS29, VSIR, WBP11, WDR1, WDR26, WDR33, WDR83OS, WIPI2, WNK1, WTAP, XBP1, XRCC5, XRCC6, YIF1B, YPEL5, YTHDC1, YTHDF2, YWHAE, YWHAZ, YY1, ZC3H15, ZEB2, ZFAND3, ZFAND6, ZFP36L2, ZMAT2, ZNF706, ZNHIT1, ZYX
